Paper: PMC5485179
Source: Rummagene, which extracts columns of genes from supplementary tables. Genes are given as human symbols even where the study used another organism, and not in the table's order.

Column: onc2016482x1.xlsx-Sheet1-symbol
Caption: Click here for additional data file
Genes (112): ABCC5, ADGRG6, ARB2A, ARHGAP32, ATXN2L, BPTF, BTN2A2, C1QTNF6, C21orf58, CA12, CAD, CAMK2N1, CCDC102B, CCDC88C, CDKN1B, CEP250, CFAP53, CHD8, CLSTN2, CNTLN, CPAP, CPNE7, CPS1, CYFIP2, CYTH3, DDR1, DPYSL5, DTX3, EFR3B, EML4, ENGASE, EVL, GATA2, GNAZ, GOLIM4, HNRNPU, HOXC9, HP1BP3, HRK, INHBB, IRX5, JMJD1C, KATNAL2, KCNG1, KIAA0319, KIAA1549, KIF15, KMT2A, LARS1, LHX2, LOXL2, LPL, LRRC75A, METRN, MGAT5B, MTA1, MYT1, NASP, NAV1, NDE1, NKD2, NRP1, NSD2, NSD3, NUP210, OXTR, PALM2AKAP2, PARD3B, PBX4, PCLO, PRELID3A, PRRT2, PTPRT, PUS7, RAB11FIP4, RGS12, RPL31, SALL4, SEPTIN6, SFSWAP, SLC5A3, SLC7A5, SMARCA4, SNAPC4, SPATA20, STRBP, SYNE2, THOC2, TLE3, TMEM179, TOP1MT, TPR, TRERF1, TSPAN5, UNC5B, USP42, VANGL1, VARS2, VASH1, VGLL4, VPS13B, WDR33, WDR6, WNT3, XPO1, YEATS2, ZBTB43, ZKSCAN1, ZNF503, ZNF618, ZNF668, ZSCAN18
